Paper: PMC3102056
Source: Rummagene, which extracts columns of genes from supplementary tables. Genes are given as human symbols even where the study used another organism, and not in the table's order.

Column: pone.0018253.s006.doc-0-Gene_Locus
Caption: DNA Polymerase Zeta (DPOLZ) as putative Taspase1 substrates (see Table 2 for verified, Suppl. **Table S3**)  List of potential human Taspase1 targets predicted by ScanProsite . (DOC)  Click here for additional data file
Genes (14): ABCA1, ARSJ, ATP9A, ATP9B, GGT5, HOOK1, INTU, IPPK, KMT2A, MYO1F, NXF2, POLN, PTPRG, USF2
